Source: Rummagene, which extracts columns of genes from supplementary tables. Genes are given as human symbols even where the study used another organism, and not in the table's order.

Genes (5): MAPK3, CAV1, AKT2, CREB1, TBX21
Column: 41746_2024_Article_1396.nxml-Table_2-Successful_targets

Genes (6): TBX21, CREB1, MAPK3, MTOR, CAV1, AKT2
Column: 41746_2024_Article_1396.nxml-Table_3-Successful_targets

Genes (17): CCR2, AREG, COMP, CCR5, CD40, CD14, CASP3, BCL2L11, BCL2, CCL2, BCL2L1, BAX, CFLAR, ADCY8, BID, CCL5, CCL18
Column: 41746_2024_1396_MOESM1_ESM.pdf-9-DEG

Genes (43): IL17A, CSK, NRP1, IL10RA, ICAM1, FASLG, RHOA, EGFR, IL1A, DUSP7, CXCL13, FGF1, IGF1R, IL10, IL18, IFNG, GAB2, CXCL10, FOXO1, IL10RB, EGF, IL1B, IRAK4, CSF2RA, CSF2RB, FN1, IRF5, EDA, IL6, FOS, HBEGF, CYCS, CXCR4, CXCR2, CXCR3, FAS, FGFR4, GAB1, CXCL8, IGF1, FZD5, EPHB2, IFNB1
Column: 41746_2024_1396_MOESM1_ESM.pdf-10-CSF2

Genes (41): NFKB1, TP53, ITGA5, STAT3, MAP2K4, TGFBR1, SEMA4A, TNFSF11, PLXNB1, MAP2K7, PTPN11, TIRAP, MAP2K3, MMP13, MAP2K6, PITPNM3, TBK1, RAC1, SEMA7A, MIF, STAT1, TGFB1, PTPRC, PDGFRB, MMP3, TCF19, SRC, SOCS3, PDGFC, MCL1, ITGA4, SST, NFAT5, MMP1, MDM2, JUN, LY96, TAB2, MAP3K1, RIPK1, MAP4K4
Column: 41746_2024_1396_MOESM1_ESM.pdf-11-IL1R1

Genes (11): TRAF2, VAV3, TLR5, TXK, TNF, TLR4, TRAF6, TRADD, VEGFA, YY1, WNT5A
Column: 41746_2024_1396_MOESM1_ESM.pdf-12-TLR2

Genes (23): HLA-DRB5, CCL5, HLA-DQB2, CCL4, IFNGR2, IFNG, FGR, CXCR3, HLA-DPB1, CCL2, CXCL16, CCR5, IL12RB2, CXCL10, EOMES, LAG3, F2R, IL18R1, HLA-DQA1, IFNGR1, HLA-DRB1, HLA-DQA2, IL12RB1
Column: 41746_2024_1396_MOESM1_ESM.pdf-13-DEG

Genes (12): IL9, TNFSF4, VCAM1, HAVCR2, IL9R, IL27, CD74, IL2RA, STAT1, STAT4, IL27RA, TBX21
Column: 41746_2024_1396_MOESM1_ESM.pdf-14-IL18

Genes (28): HMGB1, CXCL12, CCL20, CXCL16, CD40, GNB1, IL15, HIF1A, CCL5, CCL3, HES1, IL4, CD80, CXCL9, ICAM1, BAX, CSF1, ITCH, IRF5, CFLAR, CXCL10, CXCL13, AREG, ACKR3, CXCL11, MT-CO2, IRAK3, IL10
Column: 41746_2024_1396_MOESM1_ESM.pdf-26-DEG

Genes (42): MMP9, MIF, GAL, LTA, CCL20, NFKBIE, FN1, COL4A3, JAG1, ITCH, IFNB1, MAP2K7, RXRA, MAP2K4, IRF7, LGALS9, ACVR2B, VCAN, MT-CO2, MMP3, TRAF6, SOCS3, FCGR2A, IL18, MAPK8, FZD5, VEGFA, GNA13, IL1B, MMP14, CXCL13, IL15, MAP3K1, CXCL16, NFKBIA, NOS2, CCL18, NFKB1, TNFAIP3, MAPKAPK2, SEMA4A, TRAF1
Column: 41746_2024_1396_MOESM1_ESM.pdf-27-JAG1

Genes (43): PDGFC, SEMA4D, NFKBIE, SEMA7A, NLK, PRKG1, TRAF1, CPNE4, MMP3, ICAM3, IL10, CXCL9, BMP6, NFKB1, CCL21, MMP9, ADAMTS4, HLA-B, PLXNB2, DKK1, GAS6, CXCL3, TCF7L2, CD40, OPN3, HES1, TNFAIP3, SMAD4, COL4A5, CCL5, BSG, CHUK, NFKBIA, HLA-DRB1, GAL, CDKN1C, ARRB2, CXCL2, CXCL1, CCNB1, BAK1, RAC1, CSF1
Column: 41746_2024_1396_MOESM1_ESM.pdf-28-MMP14

Genes (34): IL33, SEMA3A, RIPK3, NFKB1, CD28, TGFB3, JAG1, VEGFC, SEMA4D, JUNB, CCL3, MMP9, PLA2G2A, LGALS9, PDIA3, MAP3K7, EP300, STAT3, LAG3, THBS1, PRL, NOTCH3, INHBB, RBPJ, VCAM1, IL34, ICOS, GATA3, PDE4B, IRF1, IRF7, RUNX1, IL26, IL32
Column: 41746_2024_1396_MOESM1_ESM.pdf-29-IL11

Genes (34): HBEGF, EP300, AGT, PLCG1, CSK, ADAMTS4, IL1R1, CYLD, CDKN1A, TIRAP, EFNB1, SOCS3, FOS, PRKCD, KRAS, PLXNB1, TRAF2, PDE4B, ADCY8, YWHAQ, MCL1, FOXO3, CYCS, EDN1, CTF1, LY96, GAB1, CSF1R, RPS6KA4, DUSP7, STAT6, NRAS, IL4R, POU2F1
Column: 41746_2024_1396_MOESM1_ESM.pdf-30-Nodes

Genes (32): MAPK8, RPS6KB1, MMP9, AKT1, TLR9, SRC, THBS1, TLR8, PTGS2, MMP3, MAP3K1, JAK2, IKBKB, MCL1, MAPK1, GSK3B, LCK, CCNB1, ITGB7, PDE4B, BRAF, MAP3K2, HCK, MMP1, MAPK14, TLR7, MMP13, PTPN6, MET, MDM2, MMP14, SIRT1
Column: 41746_2024_1396_MOESM1_ESM.pdf-55-Therapeutic_Targets

Genes (33): VEGFA, NRAS, ICAM1, RAF1, CXCR3, IL1A, MAP3K7, EGFR, IL2, PDCD1, CD40, SYK, JAK1, CXCR4, DKK1, CSF1R, PTPN11, IL23R, IL4R, IL9, IL15, ACKR3, INHBA, CSF2, MTOR, ITGA4, TGFBR1, CASP3, CCR2, F2R, JAK3, BTK, PPARG
Column: 41746_2024_1396_MOESM1_ESM.pdf-55-Unnamed_0

Genes (33): CASP1, MAPKAPK2, FAS, TGFBR2, CCR5, IRAK1, BCL2, AKT2, CTSK, NOS2, TBK1, LYN, MAP3K5, MERTK, IGF1R, PDGFRB, PRKACA, MAPK9, ACVR2B, TYK2, MAP3K8, CASP8, CHUK, C5AR1, NLRP3, PRKCD, ZAP70, CASP7, CXCR2, FGFR4, INHBB, IRAK4, GALR2
Column: 41746_2024_1396_MOESM1_ESM.pdf-55-Unnamed_1

Genes (33): BIRC2, TNF, PRKCQ, CASP9, SERPINE1, CXCL10, MAP4K4, TLR4, CCND1, CDC25B, NFKB1, DUSP1, PPIA, MIF, ITGAL, TP53, PLA2G2A, NFKB2, FGF1, MAP2K1, PRLR, EPHB2, PTK2B, ITGAV, JUN, XIAP, IL6R, IL6ST, RELA, PTK2, RELB, TLR2, RIPK1
Column: 41746_2024_1396_MOESM1_ESM.pdf-55-Unnamed_2

Genes (33): TBX21, CCL2, CCL20, CXCR1, MYC, MAPK3, ITGB1, STAT3, ADAMTS4, STAT1, CSF1, IL17RC, IL1B, IL17A, CCL5, MAP2K2, HIF1A, CAV1, ITGB2, TNFSF11, IL6, KLF4, IFNG, CD80, CXCL8, RHOA, CXCL12, PTPRC, CD40LG, RAC1, HSPA5, CD86, ITGA5
Column: 41746_2024_1396_MOESM1_ESM.pdf-55-Unnamed_3

Genes (29): ACVR2A, CSF2RB, CTNNB1, SMAD7, ITGA1, ICOS, LRP5, IL7R, CREB1, GAS6, FN1, IL1R1, LIFR, KRAS, TNFRSF4, SEMA4D, IL18, LAG3, NFKBIA, BAX, TGFB1, IL17RA, CD28, VEGFC, IFNAR2, ICOSLG, IL4, BMP6, NOTCH1
Column: 41746_2024_1396_MOESM1_ESM.pdf-55-Unnamed_4

Paper: PMC11668869
